Source: Rummagene, which extracts columns of genes from supplementary tables. Genes are given as human symbols even where the study used another organism, and not in the table's order.

Genes (24): ADCY5 BAX BCL2L1 CALML6 CASP9 CYCS DAXX DDIT3 HSPA5 KLC3 LRRK2 MAP3K5 MCU NFE2L2 PRKACA PRKN PSMA8 RPS27A SNCA SNCAIP TH TP53 UBE2L3 UCHL1
Column: 41598_2025_Article_95806.nxml-Table_1-Label

Paper: PMC11954961
